Gene lists read by software from the paper's tables and supplementary files (Rummagene). Names were converted to human gene symbols, whatever the organism studied; row order is not kept.

Genes (17): CXCL12 CXCR4 FN1 FOXP1 FSCN1 GSTP1 HDAC4 LASP1 MCL1 MET NOTCH3 PIM1 PKM PNP PTMA SRSF9 TAGLN2
Column: oncotarget-03-009.nxml--miRNA
Caption: bioinformatic prediction programs, recent research has identified several targets of miR-1, miR-133a, miR-133b and miR-**2**  Validated oncogene targets of miR-1, miR-133 and miR-206 in cancers1CXCL12CXCR4FN1FOXP1HDAC4LASP1METPIM1PNPPTMASRSF9TAGLN2133aFSCN1GSTP1PKM2133bMCL1206NOTCH3

Genes (2466): AADACL3 AADACL4 AAK1 AARS2 ABCA1 ABCA12 ABCA13 ABCB7 ABCC1 ABCC4 ABCC5 ABCC9 ABCE1 ABCF2 ABHD2 ABHD3 ABHD6 ABHD8 ABI2 ABL2 ACACA ACADSB ACBD7 ACOT7 ACOX1 ACSBG2 ACSF2 ACTB ACTBL2 ACTL6A ACTN2 ACVR2A ACVR2B ADA2 ADAM10 ADAM11 ADAM12 ADAMTS16 ADAMTS5 ADAMTS6 ADAMTS7 ADAMTSL1 ADAMTSL3 ADAR ADAT2 ADCK1 ADCK2 ADCY1 ADGRA3 ADGRG6 ADH7 ADIPOQ ADM2 ADPGK AFAP1 AFAP1L1 AFF2 AFF3 AFF4 AFG2A AGMAT AGO1 AGO3 AGPAT1 AGPAT4 AGTR1 AIF1L AIRIM AJUBA AKAP11 AKAP12 AKAP4 AKAP5 AKAP6 AKAP9 AKT2 ALAD ALCAM ALDH18A1 ALDH3A1 ALDH3A2 ALDH5A1 ALDH8A1 ALDH9A1 ALG1 ALG10B ALG2 ALPG ALPI AMACR AMER1 AMMECR1L AMOT AMOTL2 AMPH AMT ANGPTL3 ANK1 ANKH ANKIB1 ANKMY2 ANKRD13A ANKRD13C ANKRD23 ANKRD29 ANKRD34B ANKRD36 ANKRD45 ANKRD50 ANKRD52 ANKRD6 ANKS1A ANKS6 ANP32B ANP32E ANTXR1 ANXA1 ANXA13 ANXA2 ANXA4 AOAH AOC3 AP1B1 AP1G1 AP1S3 AP2B1 AP3D1 APC API5 APOBEC3C APOBEC3F APOBEC4 APOF APPBP2 APPL1 APRT ARB2A ARCN1 ARF1 ARF3 ARF4 ARF6 ARFGAP1 ARFGEF2 ARFIP1 ARG2 ARGFX ARHGAP18 ARHGAP20 ARHGAP21 ARHGAP29 ARHGAP35 ARHGEF17 ARHGEF18 ARHGEF3 ARHGEF39 ARHGEF7 ARID2 ARK2C ARL10 ARL3 ARL5A ARL8B ARPC1A ARPC3 ARPP19 ARRDC3 ARSD ARSF ASH1L ASH2L ASL ASPH ASPNAT ASRGL1 ASXL2 ATAD3C ATCAY ATF5 ATG12 ATG14 ATP11C ATP1B4 ATP2B4 ATP5F1E ATP6V0A1 ATP6V0C ATP6V1A ATP6V1B2 ATP6V1C1 ATP7A ATP8B1 ATRNL1 AXL AZI2 AZIN1 B4GALT1 BAAT BACH2 BAG4 BAIAP2 BAP1 BCKDHB BCL11A BCL11B BCL2 BCL2L11 BCL2L15 BCL2L2 BCL6B BCL7A BCL7B BCLAF1 BCLAF3 BCO1 BDH1 BDNF BEND4 BET1 BEX4 BLCAP BMF BMP1 BMP3 BMP8A BMPR1B BNC2 BNIP5 BNIPL BOLL BORCS5 BPIFB4 BPNT1 BPNT2 BRCC3 BRF2 BRI3BP BRWD1 BSCL2 BSDC1 BSN BST2 BTAF1 BTBD9 BTN1A1 BTN3A3 BTRC C10orf67 C14orf119 C17orf78 C18orf54 C19orf47 C1GALT1 C1QTNF8 C1RL C1orf115 C21orf58 C2CD2 C2CD5 C2orf69 C3orf70 C4orf33 C6orf89 C8orf33 C9orf152 CA12 CA14 CA5B CA8 CAAP1 CAB39L CABLES1 CACNA1C CACNA2D4 CACNB3 CACNG4 CAGE1 CALHM4 CALM1 CALM2 CALM3 CALN1 CAMK2G CAND1 CAP1 CAPN15 CAPN5 CAPRIN1 CAPZA1 CARD10 CARD8 CARF CARMIL1 CASKIN2 CASP10 CAV2 CAVIN2 CBL CBLN1 CBX2 CBX6 CCDC121 CCDC141 CCDC170 CCDC191 CCDC24 CCDC25 CCDC3 CCDC59 CCDC6 CCDC9B CCL2 CCL22 CCN1 CCN4 CCNC CCND1 CCND2 CCSAP CD164 CD244 CD28 CD2AP CD37 CD47 CD93 CDC14B CDC25C CDC42 CDC42BPA CDC42SE1 CDC50A CDC50B CDCA8 CDCP1 CDK2 CDK4 CDK6 CDK9 CDKL2 CDKN2B CDON CDR2L CDSN CEACAM1 CEBPZ CELF2 CELSR3 CEP112 CEP126 CEP164 CEP41 CEP44 CEP63 CEP95 CERK CERKL CERS2 CERS6 CES3 CFAP97 CFTR CGNL1 CHAMP1 CHD2 CHD6 CHL1 CHM CHML CHRAC1 CHRNB2 CHST11 CHSY1 CIDEB CIDEC CILK1 CITED2 CKAP2 CLASP2 CLCN3 CLCN5 CLDN12 CLEC4D CLEC4M CLEC5A CLIP3 CLN5 CLN6 CLOCK CLPP CLSTN2 CLTC CMPK1 CMTM1 CNDP1 CNGA2 CNN3 CNNM2 CNOT1 CNP CNRIP1 CNST CNTN2 CNTNAP1 CNTNAP2 COG3 COIL COL17A1 COL19A1 COL4A3 COL4A4 COL5A2 COL5A3 COL6A3 COL8A2 COLGALT1 COMMD8 COPA CORIN CORO1B CORO1C COX10 COX18 CPA4 CPEB1 CPED1 CPLX2 CPLX3 CPM CPN2 CPNE8 CPSF6 CRAMP1 CREB3L1 CREB3L2 CREB5 CREBL2 CREBZF CREM CRIM1 CRISPLD1 CRISPLD2 CRK CROT CRTAC1 CRTAP CRTC3 CRX CRY2 CRYM CRYZ CSMD1 CSMD3 CSNK1G1 CSNK1G3 CSRP1 CST9L CSTA CTBP2 CTCFL CTDP1 CTNNA2 CTNND2 CTSB CTTN CTTNBP2NL CUL3 CWF19L2 CX3CL1 CXCL11 CXCL17 CXCL6 CXCL9 CXCR3 CXCR4 CXXC1 CYB561D1 CYB5B CYBC1 CYFIP1 CYFIP2 CYGB CYLD CYP11B1 CYP11B2 CYP1A1 CYP1B1 CYP2C8 CYP2U1 CYP3A4 CYP4B1 CYP4X1 CYP8B1 DAAM1 DACH1 DAND5 DAO DAP DARS2 DAZ1 DAZ2 DAZ3 DAZ4 DBF4B DBH DBT DCAF12L1 DCBLD2 DCLK3 DCP2 DCX DDAH1 DDT DDX17 DDX18 DDX19A DDX3X DDX3Y DDX5 DDX51 DDX55 DEDD DEF8 DEFB126 DENND11 DENND1B DGAT2L6 DGKG DGKH DGKZ DGLUCY DHCR24 DHFR DHFR2 DHRSX DHX15 DHX33 DHX58 DICER1 DIDO1 DIMT1 DIO1 DIO2 DIPK1A DIS3L DIXDC1 DKK1 DLC1 DLD DLG1 DLG2 DLG4 DLGAP2 DLX3 DMPK DNAI4 DNAJB1 DNAJC11 DNAJC13 DNAJC15 DNAJC18 DNAJC30 DNAJC5 DNAJC5G DNAJC6 DNAL1 DNM3 DNMBP DNMT3B DOCK5 DOLPP1 DOT1L DPF2 DPPA4 DPYSL2 DPYSL3 DPYSL5 DRD1 DRP2 DSG3 DSTYK DTD2 DTNB DUSP18 DUSP5 DVL3 DYNAP DYNLT3 E2F5 EBAG9 EBF1 EBPL EDA EDAR EDEM1 EDN1 EEF1AKMT1 EEF2K EEIG1 EEIG2 EFNB2 EFNB3 EGFL8 EGFR EHD2 EHF EHMT2 EID1 EID2 EIF1AD EIF1AX EIF2AK1 EIF2B1 EIF2S1 EIF2S3 EIF4E EIF4E3 EIF5 EIF6 ELF1 ELF3 ELFN2 ELL ELMO1 ELOF1 ELOVL2 ELP3 EMILIN3 EML3 EML4 EMP1 EMX2 ENAM ENPP1 ENPP4 ENSA ENTPD1 ENTPD3 ENTPD5 EP400 EPB41L1 EPB41L2 EPB41L4A EPHA4 EPHB1 EPM2AIP1 EPN2 EPPIN ERAL1 ERAP2 ERBB4 ERC1 ERCC4 ERG ERGIC1 ESR1 ESRP2 ETNK1 ETS1 ETV1 ETV3L ETV6 EVA1C EXOC5 EXOC7 EXOC8 EYA4 F11R F9 FABP2 FADS2 FADS6 FAF2 FAHD1 FAIM FAM107A FAM107B FAM131A FAM131B FAM168A FAM168B FAM20B FAM229B FAM3B FAM53B FAM91A1 FAT3 FAXC FBLIM1 FBLN2 FBP1 FBXL13 FBXL14 FBXL18 FBXL20 FBXO22 FBXO33 FBXO4 FBXO44 FBXO45 FBXO9 FBXW2 FBXW7 FBXW8 FCF1 FCHSD2 FCRL4 FCSK FDX2 FERMT1 FERMT2 FERRY3 FGD4 FGD6 FGF1 FGF14 FGF17 FGFBP3 FHIP2B FIBIN FKBP9 FKTN FLI1 FLRT2 FLT3 FMNL2 FMOD FN1 FNBP1L FNDC3A FNDC3B FNIP2 FOSB FOXD2 FOXD4L4 FOXK1 FOXN2 FOXN3 FOXP1 FPR3 FRAS1 FREM2 FRK FRS2 FSD1L FSIP1 FSTL1 FSTL4 FUBP1 FUBP3 FUT3 FUT9 FXYD3 FYB1 FYCO1 FZD4 FZD7 G3BP2 G6PD GAA GAB2 GABBR1 GABBR2 GABPA GABRA1 GABRA3 GABRA4 GABRB2 GABRP GAD2 GADL1 GAK GALNT10 GALNT15 GAN GAS2 GAS2L1 GAS7 GATAD1 GATAD2A GCLC GCNT1 GCOM1 GCSAML GDAP1L1 GDF6 GFRA3 GFUS GGA1 GID4 GIMAP1 GIMAP6 GIT1 GJA1 GJC1 GK5 GLCCI1 GLCE GLI3 GLIS1 GLIS2 GLIS3 GLS GLTP GLUL GLYATL1 GMEB2 GMFB GNA12 GNAI3 GNB1 GNB4 GNE GNL3L GNPDA2 GNPNAT1 GNPTAB GNRHR GOLGA6B GOLGB1 GOLPH3 GOSR1 GPA33 GPAM GPATCH2L GPD2 GPR107 GPR137C GPR158 GPR15LG GPR26 GPR3 GPR6 GPR68 GPR83 GPR85 GPRC6A GREM1 GRIA3 GRK3 GRK6 GRM1 GRM7 GRPEL2 GRPR GSDME GTF2B GTF2E1 GTF2F1 GTF3C1 GTPBP1 GTPBP10 GULP1 GXYLT1 GYG2 GYPA GYPE H1-10 H2AJ H2BC18 H3-3B H6PD HABP2 HACD3 HACD4 HACE1 HADH HAND2 HAPLN4 HAS3 HAVCR1 HCAR1 HCN1 HCN3 HDAC4 HDAC6 HDDC3 HEATR5B HECA HECTD2 HECTD4 HECW2 HEMK1 HEMK2 HEPACAM HERC6 HEYL HGF HHLA2 HIC2 HIF1AN HIGD1A HIGD1B HIPK1 HIPK2 HIVEP2 HLA-B HLTF HM13 HMBOX1 HMGA2 HMGCR HMGCS1 HMGN1 HMGN3 HNF4A HNF4G HNMT HNRNPA1 HNRNPA3 HNRNPK HNRNPU HOMER2 HOOK1 HORMAD2 HOXB4 HOXB9 HOXC13 HP1BP3 HPCAL1 HPS4 HS3ST3B1 HS3ST4 HS6ST2 HSD11B1L HSD17B11 HSD17B13 HSD3B7 HSDL1 HSP90B1 HSPBAP1 HSPD1 HSPE1 HTATIP2 HUS1 HYAL1 IBA57 ICMT ICOSLG ID4 IDH3A IFI44L IFNAR1 IFNAR2 IFT20 IFT38 IFT52 IGF1 IGF1R IGF2BP1 IGFBP5 IGFN1 IHH IKBKB IKZF1 IKZF2 IKZF4 IL10 IL16 IL17RD IL17REL IL1R1 IL1RN IL22RA2 IL24 IL2RA IL2RB IL3 IL3RA IL6ST ILDR1 ILF2 IMPACT INHBB INMT INPP5D INPP5E INPP5F INSM1 INTS2 INTS6L IPO8 IPO9 IRF2 IRF8 IRS2 ISL2 ITCH ITGA11 ITGA2 ITIH5 ITK ITPK1 ITPR2 ITSN2 IYD JARID2 JCAD JOSD1 JTB JUND KANK1 KANK3 KANK4 KAT6A KAT6B KBTBD3 KCNA3 KCNA5 KCNAB1 KCND2 KCNE1 KCNH5 KCNIP3 KCNJ13 KCNJ15 KCNJ2 KCNMA1 KCNMB2 KCTD10 KCTD13 KCTD15 KCTD16 KCTD3 KCTD7 KCTD8 KCTD9 KDELR2 KDM7A KDSR KHNYN KHSRP KIAA0319 KIAA0319L KIAA1210 KIAA1328 KIAA1549 KIF17 KIF2A KIF3B KIF3C KIF4A KIF5C KISS1R KLF12 KLF13 KLF4 KLF8 KLHDC7A KLHL18 KLHL31 KLHL42 KLHL5 KLK10 KLK13 KMT2E KNCN KNDC1 KNOP1 KPTN KRAS KRT71 KRT77 KRT82 KRTAP1-5 KRTAP5-11 KSR2 KTN1 KXD1 KYAT3 L2HGDH L3MBTL4 LAMC2 LAMC3 LAPTM4B LARP4 LASP1 LAX1 LCE2B LCE2C LCE2D LCN10 LCORL LCP1 LDAH LEF1 LETM1 LETM2 LETMD1 LGI2 LHFPL3 LHFPL4 LHX9 LIFR LIG4 LILRA3 LILRA6 LIMCH1 LIN7C LIPH LIPI LITAF LIX1 LMAN1 LMBR1 LMOD1 LMX1B LNX1 LONRF2 LRAT LRATD1 LRCH2 LRFN1 LRP1 LRP2BP LRP8 LRRC19 LRRC25 LRRC3 LRRC32 LRRC57 LRRC59 LRRC66 LRRC75A LRRC8A LRRFIP1 LRRK1 LSM14A LSMEM2 LTA LUZP4 LY6G6C LY6K LYPD1 LYPD3 LYPD6 LYRM2 LYZ LYZL6 LZTFL1 LZTS2 MAB21L1 MACF1 MAF MAFF MAGEA12 MAGEA2 MAGEA2B MAGEA3 MAGEA6 MAGI1 MAGI2 MAGT1 MAN1A1 MAN1C1 MANBAL MAP1A MAP2 MAP3K1 MAP3K3 MAP4K2 MAP4K3 MAP6 MAP9 MAPK1 MAPK3 MAPKAP1 MAPKBP1 MARCKS MARK1 MATR3 MAX MBL2 MBTD1 MC2R MCAT MCHR1 MCHR2 MCU MEA1 MEAK7 MECOM MECP2 MECR MED1 MED14 MED20 MED28 MED31 MED7 MEGF11 MEIS1 MEOX2 MERTK MET METTL16 METTL21A METTL2A METTL9 MEX3A MEX3C MFAP3L MFGE8 MGAT4A MICB MICU1 MIEF1 MIER1 MIGA2 MIMS2 MINDY2 MINK1 MIPOL1 MKI67 MKLN1 MKRN1 MKX MLH3 MLLT3 MMAB MMD MMD2 MMP8 MMRN1 MN1 MNT MOB3B MOB3C MOBP MOG MON2 MORN4 MOSPD2 MOV10 MOXD1 MPEG1 MPL MPLKIP MPP7 MPZ MPZL1 MPZL3 MRAS MRO MRPL19 MRPL4 MRPL49 MRPL52 MRPS25 MRPS27 MRTFA MRTFB MS4A1 MS4A15 MS4A7 MSANTD2 MSRB1 MSRB3 MT1F MT1G MT1H MTCL1 MTERF4 MTF1 MTHFD2 MTHFR MTMR12 MTMR4 MTMR6 MTPN MTR MTSS1 MTX1 MUC1 MXD1 MXD4 MXRA8 MYD88 MYEF2 MYLIP MYLK MYO10 MYO15A MYO1E MYO6 MYT1L NAALADL2 NAB1 NADK NAIP NALCN NALF1 NALF2 NAMPT NANOS1 NAP1L1 NAP1L5 NAV1 NAV2 NAV3 NBEA NBN NBPF11 NCAPH NCBP1 NCF4 NCK2 NCOA1 NCOA3 NCR1 NDEL1 NDFIP1 NDFIP2 NDOR1 NDRG1 NDRG3 NDST1 NDUFAF8 NECAB1 NECAP2 NECTIN2 NEDD9 NELFCD NET1 NETO2 NEUROD1 NEXMIF NFASC NFAT5 NFATC4 NGFR NHERF1 NHSL3 NIBAN1 NICN1 NINJ1 NIP7 NIPA1 NKAPD1 NKTR NLGN4X NLRP14 NMD3 NME1-NME2 NME2 NMNAT2 NMT1 NMT2 NNAT NOC3L NOD1 NOL4L NOTCH2 NOTCH3 NPAP1 NPAS2 NPAS3 NPHP3 NPHS1 NPTX1 NPTXR NQO1 NR1H3 NR1I2 NR2E1 NR3C1 NR4A2 NR4A3 NRBP2 NRCAM NRP1 NRP2 NRXN1 NSF NSL1 NT5DC3 NTN1 NUAK2 NUCLEOLIN NUDCD3 NUDT11 NUDT16 NUDT21 NUFIP1 NUP50 NUS1 NWD1 NXT2 OARD1 OAS2 OAS3 OAT OBI1 ODR4 OGN OLFML2A ONECUT2 OPA3 OPALIN OR2H1 OR9Q1 ORAI3 OSBP OSBPL2 OSBPL7 OSBPL8 OSBPL9 OSGIN2 OSTF1 OSTM1 OTUB2 OTUD3 OTUD5 OTX2 OVOL2 OXCT1 PABPC1L2A PABPC1L2B PAFAH1B1 PALLD PALM2AKAP2 PALS1 PAPOLB PAPOLG PAQR5 PAQR7 PARN PARP11 PARVA PASK PAX3 PAX8 PAX9 PBOV1 PCARE PCDH1 PCDH17 PCDH19 PCDH7 PCDHA9 PCDHB12 PCDHB13 PCDHB5 PCLO PCTP PDCD1 PDCD10 PDCD2 PDCD4 PDE12 PDE4DIP PDE5A PDE6A PDE7A PDGFA PDHA1 PDIK1L PDLIM2 PDP2 PDRG1 PDXK PEA15 PECAM1 PEMT PER3 PEX26 PFDN1 PFKFB2 PFKFB3 PFKFB4 PFN2 PGAM1 PGAM4 PGBD5 PGCKA1 PGD PGM2 PGM5 PGPEP1 PGR PHC1 PHC2 PHC3 PHF11 PHF14 PHF6 PHKG2 PHLDA1 PI15 PIANP PIAS3 PICALM PIGM PIGZ PIK3C2A PIK3C2B PIK3IP1 PIK3R1 PIK3R3 PIKFYVE PIM1 PIP4K2B PIP4K2C PIP4P1 PIR PITPNA PKD2 PKHD1 PKIG PKLR PLA2G6 PLAG1 PLAGL2 PLCD3 PLCG1 PLEK PLEKHA2 PLEKHA6 PLEKHA7 PLEKHB2 PLEKHG1 PLEKHG2 PLEKHG4B PLEKHH2 PLEKHM1 PLEKHO2 PLEKHS1 PLN PLP2 PLPBP PLXDC1 PLXNA3 PLXNA4 PML PNP PNPLA3 PNRC1 POFUT1 POGK POGLUT3 POLA1 POLDIP3 POLH POLL POLR1F POLR2K POLR3G POLR3K POU2F3 POU3F2 PPARA PPIB PPM1F PPM1G PPM1H PPP1R12B PPP1R36 PPP1R3B PPP1R9A PPP2R1B PPP2R3A PPP2R5A PPP3R2 PPP4R3B PRADC1 PRCP PRDM1 PRDM10 PRDM16 PRDM7 PREX1 PRICKLE2 PRKAA2 PRKACB PRKCA PRKCE PRKCG PRKCI PRKCSH PRKD3 PRKDC PRKG2 PRKX PRLR PROK1 PRR13 PRR15 PRR3 PRRC1 PRRG4 PRSS21 PSAT1 PSKH1 PSMA7 PSMD8 PSME4 PTAR1 PTBP1 PTCD3 PTGIR PTGIS PTGS1 PTMA PTPN1 PTPN9 PTPRA PTPRD PTPRE PTPRF PTPRG PTPRK PTPRN PTPRS PTPRT PTTG1IP PUM2 PURB PWP1 PWWP3B PXDC1 PXDN PXYLP1 PYGO2 QKI QRSL1 QSER1 RAB11FIP1 RAB11FIP2 RAB11FIP4 RAB22A RAB2B RAB31 RAB36 RAB3IP RAB43 RAB5A RAB5C RAB6B RAB8A RAB8B RABL2A RABL2B RABL3 RAD21 RAD50 RAD51 RAD51B RAD54B RAE1 RAF1 RAI1 RALA RALGAPB RAMP3 RANBP2 RAP1A RAP1B RAP2B RAPGEF2 RAPGEF5 RAPH1 RARB RARG RASA1 RASGEF1C RASSF2 RASSF5 RAVER1 RBBP5 RBBP9 RBM12 RBM15B RBM27 RBM33 RBM47 RBM5 RC3H1 RCAN1 RCAN2 RCC1 RCCD1 RDH8 REG4 RELCH REP15 RERE RETREG2 RETSAT RFFL RFLNB RFWD3 RGPD1 RGS18 RGS4 RGS6 RGS7 RHBDL3 RHPN2 RIC3 RICTOR RIMS1 RIMS3 RIMS4 RIN3 RIPK4 RIPOR3 RIPPLY3 RIT2 RNF111 RNF135 RNF138 RNF14 RNF141 RNF145 RNF157 RNF167 RNF182 RNF185 RNF19A RNF213 RNF38 RNF40 RNF44 RNF8 RNGTT RNMT RNPEPL1 ROGDI RP2 RPA1 RPE RPGR RPL15 RPL23A RPS6KA5 RRBP1 RRP15 RS1 RSBN1 RSBN1L RSL1D1 RSPO1 RSPO3 RSPO4 RTCB RTKN2 RTL10 RTL4 RTL5 RTL6 RTL8B RTL9 RTN3 RTN4IP1 RUBCNL RUMY2 RUNDC1 RUNX1 RXFP2 RXRB RYBP S100A7A S100PBP SACK1A SAFB2 SALL2 SAMD10 SAMD12 SAMD5 SAMD7 SAMSN1 SAMTOR SANBR SAP30BP SAPCD2 SAR1A SAT1 SATB2 SAYSD1 SC5D SCAF11 SCAMP5 SCD SCN11A SCN2B SCN3A SCN4B SCN5A SCUBE3 SDC1 SDC2 SDCBP SEC14L5 SEC23B SEC61A1 SEC62 SEC63 SELENOI SELPLG SEMA4A SEMA5A SEMA6A SEMA6D SERP1 SERPINA4 SERPINB5 SERPINB8 SERPINB9 SERPIND1 SETBP1 SETD5 SF3A1 SFPQ SFRP1 SFRP2 SFTPB SFXN1 SFXN5 SGCD SGF29 SGIP1 SH2D1B SH2D5 SH3BGRL SH3BGRL3 SH3BP2 SH3BP5 SH3GL1 SH3GL3 SH3GLB1 SH3PXD2B SH3TC2 SHANK2 SHB SHCBP1 SHLD2 SHPK SHROOM2 SHROOM3 SHROOM4 SHTN1 SIDT1 SIDT2 SIGLEC1 SIRT3 SKIC8 SKIDA1 SLAIN2 SLAMF7 SLAMF8 SLC10A1 SLC10A7 SLC11A2 SLC13A1 SLC14A2 SLC16A2 SLC16A3 SLC16A6 SLC17A7 SLC1A2 SLC1A3 SLC1A4 SLC22A15 SLC22A9 SLC23A2 SLC24A1 SLC24A3 SLC24A4 SLC25A1 SLC25A17 SLC25A22 SLC25A23 SLC25A25 SLC25A32 SLC25A36 SLC25A43 SLC25A53 SLC26A11 SLC26A7 SLC29A3 SLC2A12 SLC2A13 SLC30A7 SLC30A9 SLC31A1 SLC34A2 SLC35B3 SLC35B4 SLC35E1 SLC35F1 SLC35F2 SLC35F6 SLC35G1 SLC36A2 SLC37A1 SLC37A3 SLC38A2 SLC38A7 SLC39A10 SLC39A9 SLC41A1 SLC44A1 SLC44A2 SLC46A1 SLC46A3 SLC4A1 SLC4A8 SLC5A12 SLC5A3 SLC67A2 SLC6A1 SLC6A13 SLC6A15 SLC6A2 SLC6A20 SLC6A6 SLC6A7 SLC6A9 SLC71A1 SLC7A11 SLC7A2 SLC7A6 SLC7A8 SLC8A1 SLC8A2 SLC9A5 SLC9A8 SLC9A9 SLCO1B1 SLITRK1 SMAD2 SMAD3 SMAD4 SMAP1 SMARCA4 SMARCAD1 SMARCB1 SMARCC1 SMARCE1 SMC4 SMG1 SMG6 SMG7 SMIM14 SMURF1 SMYD4 SMYD5 SNAI2 SNAP25 SNED1 SNN SNPH SNRPE SNRPG SNTB2 SNX2 SNX22 SNX29 SNX3 SNX30 SNX33 SOD1 SOHLH1 SORCS1 SOS1 SOWAHC SOX10 SOX5 SOX6 SOX8 SOX9 SP1 SP100 SP2 SP6 SPACA7 SPATA18 SPATA6L SPATS2L SPEG SPHK1 SPHK2 SPIDR SPIN1 SPIN3 SPIN4 SPOCK1 SPRED1 SPRED2 SPRING1 SPRN SPRY3 SPTB SPTLC3 SRC SRD5A3 SRGAP2 SRGAP3 SRI SRPK2 SRSF1 SRXN1 SS18 SSH3 SSR1 SSUH2 SSX2IP ST6GALNAC3 ST8SIA1 ST8SIA2 ST8SIA3 STAC STAG2 STAM2 STAP1 STARD7 STC2 STEAP2 STIMATE STK11IP STK16 STK3 STK32B STK35 STK36 STK39 STK4 STK40 STKLD1 STON1 STPG1 STS STUM STX12 STX17 STX1A STX6 STXBP1 STXBP4 STXBP5L SUDS3 SULF1 SULT1C2 SUSD1 SUSD6 SUZ12 SVEP1 SWAP70 SYAP1 SYN1 SYN3 SYNDIG1L SYNE2 SYNJ1 SYNJ2 SYNPO SYT1 SYT13 SYT4 SYT6 SYT7 SZT2 TACR1 TAF1B TAGLN2 TAL1 TAOK3 TAP2 TARS3 TASOR2 TBC1D10A TBC1D15 TBC1D20 TBC1D25 TBC1D28 TBC1D5 TBC1D8B TBC1D9 TBCCD1 TBL2 TBP TBX18 TBX3 TBX6 TCAF2 TCEAL8 TCERG1L TCF20 TCF21 TCHP TDG TDP1 TDRD10 TDRKH TEAD1 TEF TENT4B TENT5C TENT5D TERF2 TESMIN TET3 TEX2 TEX26 TFAP2B TFAP2C TFAP2E TFCP2L1 TFE3 TFEC TFPI TGFB1I1 TGFBR1 TGFBR3 TGIF1 TGIF2 TGM2 TGM3 THAP12 THBD THBS1 THEM4 THRB TICRR TIGAR TIGD6 TIMM10B TIMP3 TIPARP TIPE2 TK2 TKFC TKT TLCD3A TLK2 TLN2 TLR4 TM2D2 TM4SF1 TMBIM4 TMC5 TMCC1 TMCC2 TMCC3 TMED5 TMEM106B TMEM121B TMEM132B TMEM132D TMEM135 TMEM151A TMEM167B TMEM178A TMEM181 TMEM192 TMEM237 TMEM243 TMEM245 TMEM254 TMEM259 TMEM26 TMEM260 TMEM266 TMEM35A TMEM47 TMEM50A TMEM68 TMEM97 TMOD2 TMOD3 TMPRSS13 TMSB4X TMT1A TMTC1 TNFAIP1 TNFAIP3 TNFRSF10B TNFRSF10D TNFSF13 TNFSF15 TNK1 TNKS2 TNPO1 TNPO2 TNRC6B TNS3 TOMM70 TOR1A TOR3A TOX TOX3 TP53RK TPD52L3 TPH2 TPK1 TPM3 TPM4 TPMT TPPP TRAK1 TRAM1L1 TRAPPC14 TRAPPC3 TRDMT1 TRHDE TRIM2 TRIM21 TRIM25 TRIM26 TRIM31 TRIM35 TRIM44 TRIM55 TRIM56 TRIM58 TRIM59 TRIM8 TRIO TRMT10A TRMT5 TRPC5 TRPM6 TRPS1 TSEN15 TSGA13 TSHR TSLP TSPAN1 TSPAN4 TSPAN9 TSPOAP1 TSPYL4 TTC23 TTC3 TTC7B TTLL12 TTPAL TTR TTYH2 TUB TUBB TUBGCP4 TULP4 TWF1 TWSG1 TXLNB TXNDC16 TXNL4B TYROBP TYW3 UBE2D2 UBE2H UBE2J2 UBE2L6 UBE2Q1 UBE2R2 UBE4A UBN1 UBOX5 UBQLN1 UBQLNL UBR5 UBR7 UFM1 UNC119B UNC50 UPRT UQCC1 UQCRB USF3 USO1 USP31 USP33 USP36 UST UTP25 UTRN VAMP1 VAMP2 VAMP4 VANGL2 VAPA VASP VAT1 VCF1 VCF2 VEGFA VEZF1 VGLL3 VGLL4 VHL VMP1 VPS26A VPS33B VPS35L VPS37B VPS45 VPS4B VPS52 VPS8 VPS9D1 VSIG1 VSIR VSX2 VTI1A WASL WBP1L WBP2 WDFY1 WDR1 WDR33 WDR48 WDR5B WDR6 WDR72 WEE1 WFDC1 WIPF2 WIPI2 WIZ WNK3 WSCD2 WT1 XAF1 XG XIAP XK XPNPEP2 XPNPEP3 XPO6 XXYLT1 XYLT1 XYLT2 YES1 YOD1 YPEL2 YRDC YTHDC1 YWHAQ YWHAZ ZBED3 ZBED4 ZBTB21 ZBTB26 ZBTB34 ZBTB38 ZBTB4 ZBTB41 ZBTB46 ZBTB6 ZBTB7B ZBTB8A ZBTB9 ZC2HC1C ZC3H14 ZC3H6 ZC3H7B ZC3H8 ZC3HAV1 ZCCHC17 ZCCHC3 ZCCHC4 ZDBF2 ZDHHC14 ZDHHC21 ZDHHC22 ZFHX3 ZFHX4 ZFP1 ZFP14 ZFP36L1 ZFP36L2 ZFP41 ZFP90 ZFP91 ZFYVE26 ZIC1 ZIC4 ZIK1 ZKSCAN2 ZKSCAN8 ZMAT3 ZMYND11 ZNF132 ZNF14 ZNF141 ZNF146 ZNF148 ZNF169 ZNF185 ZNF202 ZNF213 ZNF215 ZNF217 ZNF226 ZNF236 ZNF24 ZNF248 ZNF250 ZNF26 ZNF260 ZNF263 ZNF264 ZNF274 ZNF280C ZNF280D ZNF281 ZNF292 ZNF304 ZNF320 ZNF333 ZNF33A ZNF343 ZNF35 ZNF365 ZNF398 ZNF43 ZNF440 ZNF445 ZNF451 ZNF471 ZNF473 ZNF474 ZNF480 ZNF488 ZNF490 ZNF500 ZNF512 ZNF516 ZNF526 ZNF547 ZNF548 ZNF580 ZNF582 ZNF586 ZNF589 ZNF592 ZNF597 ZNF609 ZNF618 ZNF627 ZNF652 ZNF654 ZNF671 ZNF672 ZNF713 ZNF746 ZNF770 ZNF771 ZNF776 ZNF783 ZNF785 ZNF792 ZNF793 ZNF8 ZNF800 ZNF813 ZNF827 ZNHIT6 ZNRF1 ZSCAN22 ZSCAN29 ZSCAN31 ZXDB ZYX ZZZ3
Column: oncotarget-03-009-s001.xls-TargetScan-Targets_of_miR-1_206_2498
Caption: predicted targets of miR-1 or miR-206 and miR-133a or miR-133b was constructed using TargetScan (**Additional Table 1**)

Paper: PMC3292888 (part 1 of 2)
